Paper: PMC5421758
Gene lists read by software from the paper's tables and supplementary files (Rummagene). Names were converted to human gene symbols, whatever the organism studied; row order is not kept.

Column: pone.0177058.s001.docx-0-STAT1
Caption: genes out of 22000 genes as potential markers of lapatinib response (Table A in **S1 File**)  Supplementary information for this manuscript.Contains supplementary Tables A-C and supplementary Figures A,B.(DOCX)  Click here for additional data file
Genes (48): PTP4A1, RAB11A, UBE2V1, FKBP1A, CALM3, EXOSC4, E2F1, RBBP7, EIF1AX, USP22, COL8A2, CSE1L, GABARAP, DMWD, DDX24, XRCC6, NCOR1, B3GAT3, WDTC1, ING4, YWHAZ, ECH1, SMARCC1, PGK1, ZGPAT, HINT1, CXXC1, RIPOR1, S100A11, PSMF1, RPL10, TRIM28, GOLGB1, ARF4, HSPA1A, SSRP1, UBE2D3, HDLBP, DYNLL1, LDLRAP1, SGSM2, SBF1, AP2M1, FAM89B, PLD1, CHST3, FAM120A, CTNNA1

Column: pone.0177058.s001.docx-0-PSMA7
Genes (50): SDC1, PCNA, SAFB, AMD1, NUP153, PPFIA1, TIMM17A, COX8A, CDC123, SRSF1, SUPT5H, NEDD8, SMC1A, SAR1A, CYB5B, ENC1, ARCN1, VBP1, UQCRC1, RNF13, RAB5C, EIF1B, UBAP2L, CREG1, PPP2CB, NQO1, NUDC, DAB2, ATXN2L, PYCR1, ELAVL1, RPA1, CLINT1, SQSTM1, PSMD1, IGBP1, COPS3, SF3A1, DAXX, VPS26A, SCAMP3, EIF2S1, PRDX3, ALDH9A1, TOMM70, AAMP, TJP2, GPAA1, ALDH3A2, ITGB5

Column: pone.0177058.s001.docx-0-GAS7
Genes (51): HSD17B10, MET, POP4, HTT, SS18, RFK, ADNP2, MOB4, ZKSCAN5, PPP2R2A, CSNK1E, SLC30A9, MAP2K1, MTSS1, CDYL, ELOA, CLK2, MRPS14, DHFR, BMS1, CSDE1, CHMP2B, STS, GTF2H4, SRPK2, MMP14, SGSM3, SMN1, ARG2, PTPN18, AP3S2, NDUFB3, PCF11, ARHGEF9, SNRPB2, PDCD6, KIAA0040, SMN2, CTCF, ARFGEF1, COL5A1, TENT4A, PITPNB, NFKBIE, R3HDM2, APRT, FANCA, GNB5, PIK3R3, NOTCH2, SOCS2

Column: pone.0177058.s001.docx-0-PCBP2
Genes (50): NCAPH2, ZC3H11A, VDR, BARD1, ZNF142, ZNF518A, PIGQ, FMO5, SRSF10, LYPD3, SLC7A4, SNX15, POU2AF1, IL1RAP, SNRPG, FGFBP1, TMEM187, FXYD2, TRA2A, PKNOX1, MFNG, ASIC1, HDAC9, PLA2G15, FOXA1, APOM, BCL3, TFAP2C, FOXJ3, GPA33, PRKAR2A, PPP2R5B, MLLT3, KLRK1, ICAM2, WIPI2, CLTA, PSMC1, GRK3, DST, IL11RA, PPIC, S100A1, SOCS6, TMED2, HSD17B6, SDS, OSTF1, PLK4, CCR1

Column: pone.0177058.s001.docx-0-LLGL1
Genes (51): MIA, CNR2, TTC3, PTP4A2, GUCY2D, ATP4A, PEX10, SYNCRIP, DDX18, INPP4A, PINK1, CSN2, UCP2, CD46, RNF10, MAEA, CHRNA5, RAB1A, H1-0, CPNE1, GAST, ELOVL5, HMGN2, MAP3K7, HNRNPH3, ACRV1, SMTN, SEPHS1, MDH2, REEP5, SF3B4, HADHA, FOXN2, ANKHD1, CLC, ABCC9, SNUPN, NONO, GNG5, CCR8, GML, NFRKB, NDUFV1, PRPF6, FLOT1, NXF1, RBM10, AQP1, TBPL1, PIP5K1A, SH2D2A

Column: pone.0177058.s001.docx-0-ISCU
Genes (49): UBE2V2, ICE1, TRIM33, EIF6, WNK1, TASOR, IRS2, MYO1A, IPO5, FBL, PDIA4, COL4A1, LYN, UBR4, GSE1, IQGAP1, PLAU, MPZL1, ARL17A, CFLAR, MPZ, RHOB, MASP1, DHTKD1, DCLRE1A, UFD1, KYAT3, PTGER3, AMACR, ATG5, AIMP2, RNGTT, TPD52L1, ZNF410, TMX1, EFS, PUF60, ALAS2, CLTB, ANXA7, WDR37, RASGRF1, TAF5, EIF4B, PRUNE1, MGLL, PFKL, SPAG1, PTBP1

Column: pone.0177058.s001.docx-0-DAG1
Genes (47): XPO7, TLN2, SUB1, USP24, ZDHHC17, EP300, ZBTB35, NEDD4, MAP3K9, AKR7A2, CALM1, FANCI, YTHDC1, ZKSCAN1, H2AC17, SREK1, HACD2, JMJD6, MAPK1, YIPF6, LARP4, ZNF710, TWF1, PRKCSH, ABHD5, SRSF8, KIDINS220, HNRNPC, ATP5F1A, MICU2, IFT27, ASCL1, VPS13D, ZNF638, PIBF1, DAZAP2, EIF1, STAT5B, COX5B, FBXL14, EEF1D, OGT, FETUB, VAMP2, DNAJC2, ATP2B4, MAPK1IP1L

Column: pone.0177058.s001.docx-0-GPSM3
Genes (43): KLC1, COX7C, RPL15, APOBEC3G, CXCL8, SH3TC1, MAGEC2, PIP5K1B, GSTK1, MPHOSPH9, GART, ZCWPW2, EPHA5, CPNE9, WDR45, TBCB, DMXL2, RIMBP2, EXOC7, PPP2CA, SNRPA1, GTF2IRD2, SIX6, JPT1, BTRC, RDH11, PLCG1, SCNN1A, SIRPA, IFI6, HMGB1, ENAH, RAC1, KPNB1, ITM2B, SEC11A, IL9R, TAOK1, F13B, GSTA1, RTF2, MGAT5, SOX15

Column: pone.0177058.s001.docx-0-SLTM
Genes (51): RBFA, KLHDC2, CMC2, SUCLG1, GTPBP4, NUP54, DCAF6, C19orf53, CTC1, C1orf159, BAZ1A, HSD17B12, LRRC1, UNC119, ATP5IF1, MRPL11, GTPBP1, PRR14, PAXBP1, ANKRD10, U2AF2, CEP15, MRTFB, RBM47, TMEM38B, NMD3, APH1A, RNF128, PDLIM4, CCDC59, MRPS33, COMMD8, GALNT7, HYPK, NABP2, NOL9, METTL25B, STUB1, NDUFB4, MFF, PBK, TMEM33, DNAJC15, NOTCH1, CHMP4A, POLR1D, METTL17, DCTPP1, MLPH, COPZ2, TPRKB

Column: pone.0177058.s001.docx-0-NCAPG2
Genes (44): RUFY2, TMEM230, KPTN, CCPG1, YES1, MCHR1, ZNF143, RECQL5, TNS1, MRPL34, NPM1, FGF17, FLII, DNAH3, GPATCH4, MED16, KLHL24, CTLA4, FRS2, SPSB3, TRIM69, STRADA, SUPT20H, MMP27, NEUROD4, ATP6V1H, ZNF614, GDPD2, ZNF432, LSM14B, CEP85, ASAP3, PAPOLA, POLM, PPA2, PCIF1, CUZD1, MCTP2, TDP1, CNOT2, ARHGEF26, TRPV1, RAB9A, VAX2

Column: pone.0177058.s001.docx-1-Gene_Symbol
Genes (85): SGSM2, GART, DYNLL1, TTC3, MMP14, SOX15, PDLIM4, TOMM70, SNX15, PRPF6, BARD1, SAR1A, DAG1, PKNOX1, FMO5, SGSM3, VAX2, MAPK1, LRRC1, SNRPG, PTP4A1, PDCD6, CUZD1, EIF3A, PPP2R5B, ASCL1, SH2D2A, UBE2D3, CNOT2, VBP1, UBAP2L, SREK1, EEF1D, UFD1, RPA1, NEUROD4, ANKRD10, IPO5, IRS2, TFAP2C, ITM2B, HADHA, SOCS6, GPA33, LSM14B, SRSF10, MPHOSPH9, ITGB5, GEMIN2, CMC2, MED16, CPNE1, PFKL, JPT1, ELAVL1, ASIC1, SCAMP3, CHST3, SUPT5H, PTP4A2, FOXN2, CLTB, OGT, NCAPG2, MAP3K9, CYB5B, NEDD4, BAZ1A, PAXBP1, FAM89B, MRPL11, EP300, PIGQ, SRPK2, NCOR1, HMGB1, SIRPA, TAF5, LYN, MASP1, ATP2B4, MAGEC2, PIK3R3, HINT1, EFS
